Paper: PMC6557202
Source: Rummagene, which extracts columns of genes from supplementary tables. Genes are given as human symbols even where the study used another organism, and not in the table's order.

Column: oncotarget-10-3614.nxml--Gene
Caption: described protocols [45, 46]. Primers for HRAS, KRAS, NRAS, and PIK3CA are listed in **Table 4**  Primers used for molecular investigationsHRASKRASNRASPIK3CAHMGA2HELB
Genes (6): HMGA2, HELB, HRAS, KRAS, NRAS, PIK3CA
